Paper: PMC4196944
Gene lists read by software from the paper's tables and supplementary files (Rummagene). Names were converted to human gene symbols, whatever the organism studied; row order is not kept.

Column: pone.0109666.s001.xlsx-Sheet1-Gene_Name
Caption: of homozygosity in these regions, were identified as genomic regions with putative selective sweeps (**Table S1**)  Summary of the 23 genomic regions with selective sweeps, including channel catfish scaffold ID, window number, pooled heterozygosity score, scaffold position and the genes located in the regions. (XLSX)  Click here for additional data file
Genes (7): ABCB5, ARNT, GTF2IRD2, JUP, MAP4, PRSS16, TMEM63B
